Paper: PMC11991805
Gene lists read by software from the paper's tables and supplementary files (Rummagene). Names were converted to human gene symbols, whatever the organism studied; row order is not kept.

Column: 6913291.f1.docx-0-Gene
Genes (93): TNFRSF18, DGAT1, MAGT1, ZBTB17, PANX1, ZBTB48, COPS9, ARHGEF1, CCDC9, ZNF219, DAXX, RFNG, SNRNP35, UBXN1, TRMT2A, SNRNP70, USF2, LAMTOR4, MBLAC1, SNAPC2, NUDT14, SERTAD1, CHMP6, EIF3G, SLC19A1, ANAPC11, CCDC12, PICK1, LZTR1, GPAA1, AGTRAP, MEA1, BTBD6, ERF, PPP1R35, PNKP, PMF1, CPSF4, AKAP8L, RAB13, PARD6A, CLASRP, JUND, MAP1LC3A, COPS6, SART1, ANO9, MARCHF2, DMAP1, PEX10, RPS15, TRIP6, HGH1, RPS9, KCTD17, CCDC28B, SEC63, HEXD, VTA1, ERCC1, ARID5A, FBXO6, MZT2A, PRKD2, ZNF672, IFT43, SGSH, DLAT, SIRT7, MZT2B, TYK2, DNAJC4, CEP131, PPFIA3, ENDOV, DDAH2, MTA1, ARHGAP39, PRKRIP1, TMEM160, CADM4, IRF7, MIIP, PEX39, THAP8, DUS1L, RING1, ZDHHC8, XRCC1, EML3, MICALL2, THEM6, PCYT2
